Paper: PMC11538033
Source: Rummagene, which extracts columns of genes from supplementary tables. Genes are given as human symbols even where the study used another organism, and not in the table's order.

Column: JSP2-7-e70007-s001.pdf-0-Unnamed_0
Genes (18): ABI3BP, ACAN, ANPEP, ATP1B3, CD276, DPP4, ITIH2, KRT14, KRT6A, LAMP1, LAMP2, LTF, NTN1, PTX3, SCARB2, SLC1A5, TMPRSS13, TTYH3

Column: JSP2-7-e70007-s001.pdf-3-NCAM1
Genes (11): CDH6, COL21A1, DPYS, FBLN1, IGFALS, MAPRE2, MFAP4, NOTCH3, OIT3, RBP4, TPD52L1
